Paper: PMC8622465
Gene lists read by software from the paper's tables and supplementary files (Rummagene). Names were converted to human gene symbols, whatever the organism studied; row order is not kept.

Column: sensors-21-07550.nxml--Unnamed_0
Caption: As evident from the figure, the cylindrical columns from different sensing modalities are well-aligned. **Table 3**  Estimated post-registration radii of the cylindrical columns supporting the I-74 bridge from the TLS, PWMMS-HA, and PWMMS-UHA point cloudsIDC1C2C3C4C5C6C7C8C9C10C11C12
Genes (9): C12orf57, C2, C3, C4A, C5, C6, C7, C9, ID1
